Paper: PMC12282525
Gene lists read by software from the paper's tables and supplementary files (Rummagene). Names were converted to human gene symbols, whatever the organism studied; row order is not kept.

Column: v1.xml-Table_2-Annotatedgene
Genes (30): PLXNA4 SLC43A2 UNG EPHA8 PROKR2 NOL3 UNC80 CCDC137 MISP EPCAM MAPT BEND3 PPP1R18 AIRE NPM1 P2RX4 REG3G FNTA C1GALT1 ADAMTS17 MICALL2 CANT1 IGFBP7 BMP8B POLR3D NIBAN2 ANKRD33B C5orf52 SLC39A3 ACSM4

Column: v1.xml-Table_3-Unnamed_7
Genes (12): COL4A2 GALNT8 PLPP4 RP1L1 AHRR HPCAL1 MICALL2 BRD1 MTA1 WDR88 BEAN1 TNKS2
